Gene lists read by software from the paper's tables and supplementary files (Rummagene). Names were converted to human gene symbols, whatever the organism studied; row order is not kept.

Genes (241): ABHD16A, ACADVL, ACTB, ACTN1, ACTR1A, ADAM9, ADRM1, ADTRP, AGMAT, AHCYL1, AKIRIN2, AKT1, ALDOA, ANKRD26, ANXA11, ANXA2R, AP1M1, APLP2, APP, ARF1, ARF3, ARF5, ARRB1, ASAP1, ATP6AP1, ATP6V0B, ATP6V0D1, ATP6V1B2, BABAM2, BCAS4, BCL11A, BICD2, BTLA, C1RL, CALCOCO2, CAP1, CAPZB, CARS1, CBLL1, CCNI, CCNK, CCNY, CD14, CD160, CD302, CD3E, CD3G, CD6, CD79B, CEBPB, CELA1, CELF2, CERS2, CFLAR, CHMP1B, CLP1, CNPY3, COPG1, CPQ, CREBBP, CRK, CSNK1D, CTDNEP1, CTDSP2, CTLA4, CTNNA1, CUX1, DBNL, DCP1A, DEF8, DEGS1, DENND5A, DHRS7, DNAAF10, DNAJB12, DNAJB6, DNTTIP1, DPH6, EIF4G3, ELOVL4, EVI5, F11R, FKBP15, FLII, FLOT1, GLYR1, GNB2, GNG5, GNS, GPR108, GRAP, GTF3C3, GYG1, HADHB, HLA-E, HNRNPK, IDS, IFITM2, IFNGR2, IL10RB, IL13RA1, IL23A, ILK, IRF2, IRF2BPL, IST1, JAK1, KAT8, KBTBD3, KIAA2013, KLF12, KLHL3, KPNA5, KPNB1, LAGE3, LAMP1, LAX1, LEF1, LRRFIP2, LTBR, LY9, MAL, MAP4K4, MARCKS, METRNL, MGAT1, MIDEAS, MOB3A, MSN, MVP, MYB, MYH9, NDEL1, NEMP1, OS9, PAF1, PCBP1, PELO, PGAM1, PGD, PGK1, PHC2, PHF23, PI4KB, PICALM, PIM3, PITPNA, PLAG1, PLEKHB2, PLOD1, PPT1, PRCC, PRCP, PRKCD, PRMT5, PSAP, PTTG1IP, PYHIN1, RAB5C, RAB5IF, RAB7A, RAC1, RADX, RAF1, RALB, RALBP1, RALGAPA1, RALY, RASGRP1, RBM22, RBMS1, RELA, RGL2, RHBDD2, RHOA, RIC8A, RILPL2, RNF130, RNF135, RNF4, RNPEP, RRAGC, RRBP1, RTF2, RTN3, S100A11, SBF2, SDCBP, SERINC3, SH3GLB1, SIRPG, SLAMF6, SLC25A42, SLC71A1, SLC71A2, SLC9D1, SNAP23, SQOR, SQSTM1, STAT3, STAT4, STAT6, STAU1, TAF4, TAGLN2, TAX1BP3, TGFBR2, THEMIS, TIMP2, TLN1, TMBIM1, TMBIM6, TMEM156, TMEM184B, TMEM43, TMX4, TNFRSF10B, TNFRSF1A, TPD52L2, TPP1, TSC22D3, TSEN34, UBAP1, UBE2G1, UBE2M, UBR4, UQCC2, USP48, VCP, WDR1, WDR13, WIPI2, YWHAB, ZDHHC5, ZDHHC7, ZFP36L2, ZMIZ1, ZNF106, ZNF365, ZNF616, ZNF841
Column: 41598_2021_94048_MOESM1_ESM.docx-2-Gene_symbol
Caption: even if there are no relative differences in expression between sample clusters (Supplementary Fig. **S1**)  Supplementary Information

Paper: PMC8316581
